Gene lists read by software from the paper's tables and supplementary files (Rummagene). Names were converted to human gene symbols, whatever the organism studied; row order is not kept.

Genes (1388): AAMP, ABI1, ABI2, ABI3, ABL1, ABL2, ABTB1, ABTB2, ABTB3, ADRM1, AHCTF1, AHI1, AHR, AIRE, AMBRA1, AMFR, AMPH, ANAPC1, ANAPC10, ANAPC11, ANAPC13, ANAPC2, ANAPC4, ANAPC5, ANAPC7, ANKIB1, ANKRD13A, ANKRD13B, ANKRD13D, AP1G2, APAF1, APC2, AREL1, ARHGAP10, ARHGAP26, ARHGAP4, ARHGEF37, ARHGEF6, ARHGEF7, ARIH1, ARIH2, ARK2C, ARNT, ARPC1A, ARPC1B, ASAP1, ASAP2, ASB1, ASB11, ASB12, ASB14, ASB15, ASB2, ASB3, ASB4, ASB6, ASB7, ASB8, ASB9, ASPSCR1, ATG10, ATG12, ATG16L1, ATG16L2, ATG3, ATG5, ATG7, ATXN3, ATXN3L, AUP1, AURKA, BACH1, BACH2, BAG1, BAG6, BAP1, BARD1, BAZ1A, BAZ1B, BCAR1, BCL6, BCL6B, BFAR, BIN1, BIRC2, BIRC3, BIRC6, BIRC7, BLK, BMI1, BOP1, BPTF, BRAP, BRCA1, BRCC3, BRSK2, BRWD1, BRWD3, BTBD1, BTBD18, BTBD19, BTBD2, BTBD3, BTBD6, BTBD7, BTBD8, BTBD9, BTK, BTRC, BUB3, C10orf90, C17orf78, CADPS2, CAP1, CAPS2, CASS4, CBL, CBLB, CBLC, CBLL1, CBLL2, CBX4, CCIN, CCNB1IP1, CCNF, CCRL2, CD2AP, CDC16, CDC20, CDC20B, CDC23, CDC26, CDC27, CDC34, CDC40, CDCA3, CDH1, CFAP251, CFAP44, CFAP52, CFAP57, CHAF1B, CHD3, CHD4, CHD5, CHFR, CIAO1, CISH, CNOT4, COMMD3-BMI1, COP1, COPA, COPB2, COPS5, COPS6, CORO1A, CORO1B, CORO1C, CORO2A, CORO2B, CORO6, CORO7, CORO7-PAM16, CPNE1, CRBN, CREBBP, CRK, CRKL, CSPG4, CSTF1, CTTN, CUEDC1, CUEDC2, CUL1, CUL2, CUL3, CUL4A, CUL4B, CUL5, CUL7, CUL9, CYLD, DAW1, DCAF1, DCAF10, DCAF11, DCAF12, DCAF12L1, DCAF12L2, DCAF13, DCAF15, DCAF16, DCAF17, DCAF4, DCAF4L2, DCAF5, DCAF6, DCAF7, DCAF8, DCAF8L1, DCAF8L2, DCUN1D1, DCUN1D2, DCUN1D3, DCUN1D5, DDB1, DDB2, DDI1, DDI2, DENND3, DHX36, DIDO1, DLG4, DMWD, DMXL1, DMXL2, DNAAF10, DNAI1, DNAI2, DNAI3, DNAI4, DNAJB2, DNAJC2, DNAJC6, DNMBP, DPF1, DPF2, DPF3, DPH7, DTL, DTX1, DTX2, DTX3, DTX3L, DTX4, DYNC1I1, DYNC1I2, DYNC2I1, DYNC2I2, DZIP3, E4F1, EED, EFCAB8, EIF3F, EIF3H, EIF3I, EIPR1, ELOA, ELOB, ELOC, ELP2, EML1, EML2, EML3, EML4, EML5, EML6, ENC1, EP300, EPN1, EPN2, EPN3, EPS15, EPS15L1, ERCC6, ERCC8, ESR1, FAAP20, FAF1, FAF2, FAM53C, FAN1, FANCD2, FANCL, FAU, FBH1, FBXL12, FBXL14, FBXL15, FBXL17, FBXL19, FBXL2, FBXL20, FBXL3, FBXL4, FBXL5, FBXL6, FBXL7, FBXL8, FBXO10, FBXO11, FBXO15, FBXO17, FBXO2, FBXO22, FBXO25, FBXO27, FBXO28, FBXO3, FBXO30, FBXO31, FBXO32, FBXO33, FBXO4, FBXO40, FBXO42, FBXO44, FBXO45, FBXO48, FBXO6, FBXO7, FBXO8, FBXO9, FBXW10, FBXW10B, FBXW11, FBXW2, FBXW4, FBXW5, FBXW7, FBXW8, FBXW9, FCHSD1, FCHSD2, FEM1B, FEM1C, FGR, FMNL1, FNBP1L, FUS, FXN, FYCO1, FYN, FZR1, G2E3, GABARAP, GABARAPL1, GABARAPL2, GAN, GCH1, GEMIN5, GGA1, GGA2, GGA3, GNB1, GNB1L, GNB2, GNB3, GNB4, GNB5, GPR75-ASB3, GRAP, GRAP2, GRAPL, GRB2, GRWD1, GTF2H2C, GTF2H2C_2, GTF3C1, GTF3C2, GZF1, HACE1, HCK, HCLS1, HDAC4, HDAC6, HECTD1, HECTD2, HECTD3, HECTD4, HECW1, HECW2, HERC1, HERC2, HERC3, HERC4, HERC5, HERC6, HERPUD1, HGS, HIC1, HIC2, HIRA, HLTF, HOXB4, HUWE1, IBTK, IFIH1, IFT122, IFT172, IFT80, IKBKG, ILRUN, ING1, ING2, ING3, ING4, ING5, INPPL1, INTS12, IRF2BP1, IRF2BPL, ISG15, ITCH, ITSN1, ITSN2, IVNS1ABP, JADE1, JOSD1, JOSD2, KAT2B, KAT6A, KATNB1, KBTBD12, KBTBD13, KBTBD2, KBTBD3, KBTBD4, KBTBD6, KBTBD7, KBTBD8, KCMF1, KCNJ4, KCTD10, KCTD11, KCTD13, KCTD17, KCTD2, KCTD21, KCTD3, KCTD5, KCTD6, KCTD7, KCTD9, KDM2A, KDM2B, KDM5A, KDM5B, KDM5C, KDM5D, KDM7A, KEAP1, KIF21A, KIF21B, KIF2A, KLHL1, KLHL10, KLHL11, KLHL12, KLHL13, KLHL14, KLHL15, KLHL17, KLHL18, KLHL2, KLHL20, KLHL21, KLHL22, KLHL23, KLHL24, KLHL25, KLHL26, KLHL27, KLHL28, KLHL29, KLHL3, KLHL30, KLHL31, KLHL32, KLHL33, KLHL34, KLHL35, KLHL36, KLHL38, KLHL4, KLHL40, KLHL41, KLHL42, KLHL5, KLHL6, KLHL7, KLHL8, KLHL9, KMT2A, KMT2B, KMT2C, KMT2D, LAPTM5, LASP1, LATS1, LATS2, LCK, LDB2, LLGL1, LLGL2, LNX1, LOC102724159, LONRF1, LONRF2, LONRF3, LRR1, LRRC41, LRSAM1, LRWD1, LTN1, LYN, LYST, LZTR1, MALT1, MAP1LC3A, MAP1LC3B, MAP1LC3B2, MAP1LC3C, MAP2K5, MAP3K1, MAP3K10, MAP3K11, MAP3K2, MAP3K21, MAP3K3, MAP3K5, MAP3K9, MAPKBP1, MARCHF1, MARCHF10, MARCHF2, MARCHF3, MARCHF4, MARCHF5, MARCHF6, MARCHF7, MARCHF8, MARCHF9, MARK1, MARK2, MARK3, MARK4, MDM2, MDM4, MED16, MED8, MGRN1, MIB1, MIB2, MID1, MID2, MIDN, MINDY1, MINDY2, MINDY3, MINDY4, MIOS, MKRN1, MLST8, MNAT1, MNMIP1, MPND, MPP7, MSL2, MTF2, MUL1, MYCBP2, MYLIP, MYNN, MYO1C, MYO1E, MYO1F, MYSM1, N4BP2, NACA, NACC1, NACC2, NAE1, NAF1, NARF, NBEA, NBEAL1, NBEAL2, NBR1, NCF1, NCF2, NCF4, NCK1, NCK2, NEB, NEBL, NEDD1, NEDD4, NEDD4L, NEDD8, NEDD8-MDP1, NEDD9, NEURL1B, NEURL2, NEURL3, NFX1, NHLRC1, NLE1, NOD1, NOD2, NOL10, NOSIP, NOSTRIN, NPAS2, NPAS3, NPHP1, NPLOC4, NSD1, NSD2, NSD3, NSFL1C, NSMAF, NSMCE1, NSMCE2, NTNG2, NUB1, NUP153, NUP37, NUP43, NUP62, NWD1, NXF1, OASL, ODAD2, OPTN, OR2B11, OSTF1, OSTM1, OTUB1, OTUB2, OTUD1, OTUD3, OTUD4, OTUD5, OTUD6A, OTUD6B, OTUD7A, OTUD7B, PAAF1, PACSIN1, PACSIN2, PACSIN3, PAF1, PAFAH1B1, PAK1IP1, PAM, PAN2, PARD6A, PARD6B, PARD6G, PARP11, PATZ1, PCGF1, PCGF2, PCGF3, PCGF5, PCGF6, PDLIM2, PDZRN3, PDZRN4, PEDS1-UBE2V1, PELI1, PELI2, PELI3, PEX10, PEX12, PEX2, PEX7, PHF1, PHF10, PHF14, PHF2, PHF21A, PHF8, PHIP, PHRF1, PI4K2B, PIAS1, PIAS2, PIAS3, PIAS4, PIK3R4, PJA1, PJA2, PLAA, PLCG1, PLCG2, PLP1, PLRG1, PML, POC1A, POC1B, POLH, POLI, POLK, PPARA, PPARG, PPIL2, PPP1R13L, PPP2CA, PPP2R2A, PPP2R2B, PPP2R2C, PPP2R2D, PPWD1, PRDM6, PREB, PRKAA1, PRKAA2, PRKCI, PRKN, PRMT9, PRPF19, PRPF4, PRPF8, PSEN1, PSEN2, PSMD14, PSMD4, PSMD7, PSTPIP1, PTPN11, PWP1, PWP2, RAB40A, RAB40AL, RAB40B, RAB40C, RABGEF1, RACK1, RAD18, RAD23A, RAD23B, RAE1, RAG1, RANBP2, RASD2, RBBP4, RBBP5, RBBP6, RBBP7, RBCK1, RBP1, RBP2, RBX1, RC3H1, RC3H2, RCBTB1, RCBTB2, RCHY1, REN, REV1, RFFL, RFPL4A, RFPL4B, RFWD3, RHBDD3, RHOBTB1, RHOBTB2, RHOBTB3, RICTOR, RIGI, RIMBP2, RIMBP3, RIMBP3B, RIMBP3C, RING1, RLIM, RMND5A, RNF10, RNF103, RNF11, RNF111, RNF113A, RNF113B, RNF114, RNF115, RNF121, RNF122, RNF123, RNF125, RNF126, RNF128, RNF13, RNF130, RNF133, RNF135, RNF138, RNF139, RNF14, RNF141, RNF144A, RNF144B, RNF145, RNF146, RNF148, RNF149, RNF150, RNF151, RNF152, RNF157, RNF166, RNF167, RNF168, RNF170, RNF175, RNF180, RNF181, RNF182, RNF185, RNF186, RNF187, RNF19A, RNF19B, RNF2, RNF20, RNF208, RNF212, RNF212B, RNF213, RNF215, RNF216, RNF217, RNF220, RNF222, RNF223, RNF225, RNF24, RNF25, RNF26, RNF31, RNF32, RNF34, RNF38, RNF39, RNF4, RNF40, RNF41, RNF43, RNF44, RNF5, RNF6, RNF7, RNF8, RNFT1, RNFT2, RPS27A, RPTOR, RRP9, RSPRY1, RWDD3, RYBP, SACS, SAE1, SAG, SART1, SATB1, SATB2, SCAF11, SCAP, SCN2A, SDCBP, SEC13, SEC31A, SEC31B, SEH1L, SENP1, SENP2, SENP3, SENP5, SENP6, SENP7, SENP8, SETMAR, SF3A1, SH3D19, SH3GL1, SH3GL2, SH3GL3, SH3KBP1, SH3PXD2A, SH3PXD2B, SH3RF1, SH3RF2, SH3RF3, SH3YL1, SHARPIN, SHKBP1, SHPRH, SIAH1, SIAH2, SIK1, SIK3, SKAP1, SKAP2, SKIC8, SKP1, SKP2, SLX4, SMARCAD1, SMU1, SMURF1, SMURF2, SNRNP25, SNRNP40, SNURF, SNX9, SOCS1, SOCS2, SOCS3, SOCS4, SOCS5, SOCS6, SOCS7, SORBS1, SORBS2, SORBS3, SPAG16, SPART, SPOP, SPOPL, SPRTN, SPSB1, SPSB2, SPSB4, SPTAN1, SQSTM1, SRC, SRM, SSR3, STAC, STAC2, STAC3, STAM, STAM2, STAMBP, STAMBPL1, STC1, STRAP, STRN, STRN3, STRN4, STUB1, STXBP5, STXBP5L, SUMO1, SUMO2, SUMO3, SUMO4, SYVN1, TAB2, TAB3, TAF1D, TAF3, TAF5, TAF5L, TAX1BP1, TBC1D31, TBCB, TBK1, TBL1X, TBL1XR1, TBL1Y, TBL2, TBL3, TDRD3, TECR, TEP1, TFG, THOC3, THOC6, TINCR, TLE1, TLE2, TLE3, TLE4, TLE6, TMEM129, TMEM183A, TMF1, TMUB1, TMUB2, TNFAIP1, TNFAIP3, TNIP1, TNIP2, TNIP3, TNK2, TNRC6C, TOLLIP, TOM1, TOM1L1, TOM1L2, TOPORS, TP53BP2, TRAF2, TRAF3, TRAF3IP2, TRAF4, TRAF5, TRAF6, TRAF7, TRAIP, TRIM10, TRIM11, TRIM13, TRIM15, TRIM16, TRIM17, TRIM2, TRIM21, TRIM22, TRIM23, TRIM24, TRIM25, TRIM26, TRIM27, TRIM28, TRIM3, TRIM31, TRIM32, TRIM33, TRIM34, TRIM35, TRIM36, TRIM37, TRIM38, TRIM39, TRIM4, TRIM40, TRIM41, TRIM43, TRIM44, TRIM45, TRIM46, TRIM47, TRIM48, TRIM5, TRIM50, TRIM51, TRIM52, TRIM54, TRIM55, TRIM56, TRIM58, TRIM59, TRIM6, TRIM6-TRIM34, TRIM60, TRIM61, TRIM62, TRIM63, TRIM65, TRIM66, TRIM68, TRIM69, TRIM7, TRIM71, TRIM72, TRIM73, TRIM74, TRIM8, TRIM9, TRIML1, TRIO, TRIP12, TRPC4AP, TSG101, TSPOAP1, TTC3, UBA1, UBA2, UBA3, UBA5, UBA52, UBA6, UBA7, UBAC1, UBAC2, UBAP1, UBAP2, UBAP2L, UBASH3A, UBASH3B, UBB, UBC, UBD, UBE2A, UBE2B, UBE2C, UBE2D1, UBE2D2, UBE2D3, UBE2D4, UBE2E1, UBE2E2, UBE2E3, UBE2F, UBE2G1, UBE2G2, UBE2H, UBE2I, UBE2J1, UBE2J2, UBE2K, UBE2L3, UBE2L5, UBE2L6, UBE2M, UBE2N, UBE2NL, UBE2O, UBE2Q1, UBE2Q2, UBE2R2, UBE2S, UBE2T, UBE2U, UBE2V1, UBE2V2, UBE2W, UBE2Z, UBE3A, UBE3B, UBE3C, UBE3D, UBE4A, UBE4B, UBFD1, UBL3, UBL4A, UBL4B, UBL5, UBL7, UBLCP1, UBOX5, UBQLN1, UBQLN2, UBQLN3, UBQLN4, UBQLNL, UBR1, UBR2, UBR4, UBR5, UBTD1, UBTD2, UBXN1, UBXN10, UBXN11, UBXN2A, UBXN2B, UBXN4, UBXN6, UBXN7, UBXN8, UCHL1, UCHL3, UCHL5, UFC1, UFD1, UFL1, UFM1, UFSP1, UFSP2, UHRF1, UHRF2, UIMC1, UPF1, URM1, USP1, USP10, USP11, USP12, USP13, USP14, USP15, USP16, USP17L1, USP17L10, USP17L11, USP17L12, USP17L13, USP17L15, USP17L17, USP17L18, USP17L19, USP17L2, USP17L20, USP17L21, USP17L22, USP17L23, USP17L24, USP17L25, USP17L26, USP17L3, USP17L4, USP17L5, USP17L7, USP17L8, USP18, USP19, USP2, USP20, USP21, USP22, USP24, USP25, USP26, USP27X, USP28, USP29, USP3, USP30, USP31, USP32, USP33, USP34, USP35, USP36, USP37, USP38, USP39, USP4, USP40, USP42, USP43, USP44, USP45, USP46, USP47, USP48, USP49, USP5, USP50, USP51, USP53, USP54, USP6, USP7, USP8, USP9X, USP9Y, USPL1, UTP15, UTP18, UTP4, VAV1, VAV2, VAV3, VCP, VCPIP1, VEZF1, VHL, VPS18, VPS36, VPS41, WDFY1, WDFY2, WDFY3, WDFY4, WDHD1, WDR1, WDR11, WDR12, WDR13, WDR17, WDR18, WDR20, WDR24, WDR25, WDR26, WDR27, WDR3, WDR31, WDR33, WDR36, WDR37, WDR38, WDR4, WDR41, WDR43, WDR44, WDR45, WDR45B, WDR47, WDR48, WDR49, WDR5, WDR53, WDR54, WDR55, WDR59, WDR5B, WDR6, WDR62, WDR64, WDR7, WDR70, WDR72, WDR74, WDR75, WDR76, WDR77, WDR81, WDR82, WDR83, WDR86, WDR87, WDR88, WDR89, WDR90, WDR91, WDR97, WDSUB1, WDTC1, WIPI2, WRAP53, WRAP73, WRNIP1, WSB1, WSB2, WWP1, WWP2, XIAP, YAF2, YES1, YOD1, ZBTB1, ZBTB10, ZBTB11, ZBTB14, ZBTB16, ZBTB17, ZBTB18, ZBTB2, ZBTB20, ZBTB21, ZBTB22, ZBTB24, ZBTB25, ZBTB3, ZBTB33, ZBTB34, ZBTB35, ZBTB37, ZBTB38, ZBTB39, ZBTB4, ZBTB40, ZBTB41, ZBTB42, ZBTB43, ZBTB44, ZBTB45, ZBTB46, ZBTB47, ZBTB48, ZBTB49, ZBTB5, ZBTB6, ZBTB7A, ZBTB7B, ZBTB7C, ZBTB8A, ZBTB8B, ZBTB9, ZC3H12A, ZC3HC1, ZFAND2B, ZFAND4, ZFAND5, ZFAND6, ZFP91, ZMIZ1, ZMIZ2, ZMYND10, ZNF106, ZNF112, ZNF230, ZNF474, ZNRF1, ZNRF2, ZNRF3, ZNRF4, ZRANB1, ZRANB3, ZSWIM2
Column: mmc4.xlsx-Sheet1-Table_S1_List_of_3_223_ubiquitination-related_genes_URGs

Paper: PMC13141746
